Paper: PMC8147134
Source: Rummagene, which extracts columns of genes from supplementary tables. Genes are given as human symbols even where the study used another organism, and not in the table's order.

Column: viruses-13-00811.nxml--Abbreviation
Caption: K8, 78 amino acids: PrP4 (K2, K4, K5) and 209 amino acids: MPrP(K3) (see **Table 1**)  List of constructed recombinant plasmids for the expression of chimeric and pseudotype virus-like particles (VLPs) presenting prion protein (PrP) peptidesK1K2K3K4K5K6K7K8K9control
Genes (6): KRT1, KRT3, KRT4, KRT5, KRT7, KRT9
